Paper: PMC12882460
Gene lists read by software from the paper's tables and supplementary files (Rummagene). Names were converted to human gene symbols, whatever the organism studied; row order is not kept.

Column: 12943_2025_2548_MOESM1_ESM.xlsx-Table_S3-T1_RGS1_CREM
Genes (31): ANKRD28, B2M, BTG1, C1orf56, CD3D, CNOT6L, CREM, CXCL8, CXCR4, EIF1, FABP4, FTH1, FTL, KLRB1, OR4D9, PHKG1, PTMA, RGS1, SAMSN1, SCGB1A1, SCGB2A2, SCGB3A1, SCGB3A2, SFTPA1, SFTPC, SPDYE2, SRGN, STK4, TMSB4X, TSC22D3, ZFP36L2

Column: 12943_2025_2548_MOESM1_ESM.xlsx-Table_S3-T2_LEF1_CCR7
Genes (20): ATP5F1E, CD3D, CD52, COX7C, EEF1D, FAU, FTL, NACA, NR4A2, PFDN5, PTGS1, PTGS2, RACK1, SERF2, TMA7, TMSB10, TMSB4X, TOMM7, TXNIP, UBA52

Column: 12943_2025_2548_MOESM1_ESM.xlsx-Table_S3-T3_CD40LG_CCR6
Genes (44): ACAP1, ATP5F1E, ATP5MG, ATP5PO, B2M, CCR6, CD2, CD3D, CD40LG, CD52, COX7C, CTSH, EEF1D, EVL, GIMAP7, GMFG, GSTK1, ITM2B, KLRB1, LTB, MYL12A, N4BP2L2, NCF1, NCOR2, OST4, PCSK7, PFDN5, PNISR, POLR2J3, RORA, S100A10, S100A11, S100A4, S100A6, SLC25A6, TIMP1, TMA7, TMSB4X, TNFRSF25, TNFSF13B, TOMM7, TRAF3IP3, TXNIP, UBA52

Column: 12943_2025_2548_MOESM1_ESM.xlsx-Table_S3-T4_CXCL13_PDCD1
Genes (56): ANAPC16, ARMH1, ATP5F1E, ATP5MC2, ATP5MG, ATP5PO, B2M, BTLA, CD200, CD27, CD3D, CD40LG, CIRBP, COMMD6, CORO1B, COX7C, CXCL13, EEF1D, FBLN7, FKBP5, FXYD5, FYB1, GMFG, H3-3A, HINT1, HMGN1, ICA1, IL6ST, ITM2A, KLRB1, LIMS1, LY96, MAF, MAGEH1, METTL8, N4BP2L2, NAP1L1, NCOR2, NDUFB1, NMB, NR3C1, OST4, PASK, PFDN5, PNISR, SERF2, SESN1, SMCO4, SRGN, TBC1D4, TIGIT, TMA7, TMSB4X, TOX2, TSHZ2, UBA52

Column: 12943_2025_2548_MOESM1_ESM.xlsx-Table_S3-T5_FOXP3_IL2RA
Genes (36): APOLD1, ARHGDIB, ATP5F1E, B2M, CD27, CD3D, CIRBP, EEF1D, F5, FANK1, FOXP3, FTL, GCNT4, GMFG, H3-3A, HACD1, ICA1, IKZF2, IL2RA, IL32, N4BP2L2, NCF4, NCOR2, PNISR, POLR2J3, PTMA, RTKN2, S100A4, STAM, TBC1D4, TIGIT, TMSB10, TMSB4X, UGP2, USP15, ZC2HC1A

Column: 12943_2025_2548_MOESM1_ESM.xlsx-Table_S3-T6_CXCL1_CXCL8
Genes (54): CCL2, CCL20, CEBPB, CSTB, CTSL, CXCL1, CXCL2, CXCL3, CXCL8, CXCR4, CYBA, EEF1A1, EVI2B, FTH1, FTL, FXYD5, GIMAP1, GIMAP4, GIMAP7, GPR171, HMGB2, HMGN1, IL1B, ISCU, ISG20, JAML, LEPROTL1, LUZP1, NAP1L1, NCOR2, NOP53, OAZ1, OST4, PABPC1, PPP1CB, PPP2R5C, RABAC1, S100A10, S100A11, S100A6, S1PR4, SARAF, SRGN, SSR4, TMA7, TMSB4X, TPT1, TXN, UBA52, UQCR11, UQCRB, VAMP2, YBX1, YWHAB

Column: 12943_2025_2548_MOESM1_ESM.xlsx-Table_S3-T7_PTGDS
Genes (75): ABHD17A, ADGRG1, AKR1C3, APMAP, ARL4C, ARPC2, ARPC4, B2M, BIN2, C12orf75, C1orf21, CCND3, CD247, CD300A, CD63, CD7, CFL1, CHST12, CLIC3, CMC1, CST7, CTSD, CTSW, CX3CR1, CYBA, CYRIB, DSTN, EFHD2, FCER1G, FCGR3A, FCRL6, FGFBP2, FGR, GNLY, GNPTAB, GSTP1, GZMA, GZMB, GZMH, GZMM, HCST, HLA-C, HLA-E, HOPX, ID2, IFITM2, IGFBP7, IL2RB, ITGB2, KLRB1, KLRC1, KLRD1, KLRF1, LITAF, MATK, MYL12A, MYO1F, NCR3, NDUFB7, NKG7, PFN1, PLAC8, PLEK, PRF1, PRSS23, PTGDR, RAP1B, RHOC, S1PR5, SERF2, SPON2, TMSB4X, TPST2, TTC38, TYROBP

Column: 12943_2025_2548_MOESM1_ESM.xlsx-Table_S3-T8_IFNG
Genes (70): ABHD17A, ADGRG1, AOAH, APMAP, ARPC2, BHLHE40, BIN2, C1orf21, CCL3, CCL4, CD247, CD300A, CD63, CD7, CLIC3, CMC1, CST7, CTSW, CYBA, DUSP2, EFHD2, FCER1G, FCGR3A, FGFBP2, FGR, FOSL2, GADD45B, GNLY, GPR65, GSTP1, GZMB, GZMH, HOPX, ID2, IER2, IFITM2, IL2RB, IRF1, ITGB2, KLRB1, KLRC1, KLRC2, KLRD1, KLRF1, LITAF, MAP3K8, MATK, MYO1F, NCR3, NKG7, NR4A2, PLAC8, PLEK, PRF1, RAP1B, REL, S1PR5, SH2D1B, SPON2, SRGN, SYTL3, TGFB1, TPST2, TTC38, TYROBP, VPS37B, XCL1, XCL2, ZEB2, ZFP36

Column: 12943_2025_2548_MOESM1_ESM.xlsx-Table_S3-T9_CX3CR1
Genes (70): ACTB, ADGRG1, APMAP, ARPC2, BIN2, C12orf75, CD247, CD300A, CFL1, CLIC1, CLIC3, CST7, CTSW, CX3CR1, CYBA, EFHD2, EMP3, FCER1G, FCGR3A, FCRL6, FGFBP2, FGR, FLNA, GABARAP, GNLY, GNPTAB, GSTP1, GZMA, GZMB, GZMH, GZMM, HCST, HOPX, IFITM1, IFITM2, ITGB2, KLRC2, KLRC3, KLRD1, KLRF1, LGALS1, LITAF, LSP1, MATK, MBP, MYL12A, NCR3, NHERF1, NKG7, PFN1, PLAC8, PLEK, PPIA, PRF1, PRSS23, PSMB10, PTPRCAP, RAC2, RAP1B, RNASEK, S1PR5, SASH3, SH2D1B, SH3BGRL3, SPN, SPON2, TBX21, TPST2, TTC38, TYROBP

Column: 12943_2025_2548_MOESM1_ESM.xlsx-Table_S3-T10_GZMK
Genes (68): BIN2, BST2, C1orf162, CD247, CD300A, CD63, CD7, CEBPD, CHST12, CLIC1, CLIC3, CMC1, CTSW, CXXC5, EFHD2, EIF3G, FCER1G, FCGR3A, FGR, GNLY, GSN, GSTP1, HCST, HMGN3, HOPX, HSH2D, ID2, IFITM1, IFITM2, IFITM3, IGFBP7, IL18RAP, IL2RB, ITGAM, ITGB2, JAK1, KLRB1, KLRC1, KLRD1, KLRF1, LY6E, MATK, MBP, MYO1F, NCAM1, NCR1, NCR3, NDUFB7, NKG7, PFN1, PLAC8, PLEK, PRELID1, PRF1, PSMB10, PTGDR, RAP1B, RHOC, SAMD3, SELL, SH2D1B, SPTSSB, TPST2, TXK, TYROBP, XBP1, XCL1, XCL2

Column: 12943_2025_2548_MOESM1_ESM.xlsx-Table_S3-T11_ITGA1
Genes (67): ABI3, ACP5, ACTB, ACTG1, ALOX5AP, ARF6, ARPC2, CAPG, CCL5, CCND2, CD160, CD247, CD63, CD7, CD96, CEBPD, CKLF, CTSD, CXXC5, ENTPD1, EVL, FAM3C, FCER1G, FKBP1A, GAPDH, GNLY, GNPTAB, GPR171, GSTP1, GZMA, H3-3A, HCST, HOPX, ID2, ID3, IL2RB, IL32, ITGA1, ITGAE, KIR2DL4, KLRB1, KLRC1, KLRC2, KLRD1, LAT2, LDLRAD4, LSP1, NDFIP2, OSTF1, PHYKPL, POLR2L, PRDX5, PRELID1, PTMA, RGS1, RHOC, SERF2, SH2D1B, SLC16A3, SPRY1, STARD3NL, TMIGD2, TMSB4X, TNFRSF18, TPI1, TXK, TYROBP

Column: 12943_2025_2548_MOESM1_ESM.xlsx-Table_S3-T12_TRDV2
Genes (71): ACTB, ADGRG1, AHNAK, APMAP, BIN2, C1orf21, CALM1, CD247, CD300A, CD3E, CD52, CD99, CLIC3, CST7, CTSW, CX3CR1, EFHD2, EMP3, FCGR3A, FGFBP2, FGR, FLNA, GABARAP, GNLY, GZMB, GZMH, GZMM, HCST, HLA-C, HLA-E, HOPX, IFITM1, IFITM2, IL32, ITGB2, KLRB1, KLRC1, KLRD1, KLRG1, LITAF, LSP1, MATK, MYL12A, NHERF1, NKG7, PFN1, PLAC8, PLEK, PPIA, PPIB, PRF1, PRSS23, PSMB10, PTPRCAP, RAC2, RAP1B, RNASEK, S100A4, S100A6, S1PR5, SELPLG, SH3BGRL3, SPN, SPON2, SYNE1, TBX21, TGFB1, TGFBR3, TLE5, TYROBP, UCP2

Column: 12943_2025_2548_MOESM1_ESM.xlsx-Table_S3-T13_TRDV1
Genes (70): ACTB, ADGRG1, AHNAK, ANXA6, AOAH, APMAP, ARPC2, BIN2, C12orf75, CALM1, CFL1, CLIC1, CLIC3, CMC1, CST7, CTSW, CX3CR1, CYBA, EFHD2, EMP3, FCGR3A, FCRL6, FGFBP2, FGR, FLNA, GABARAP, GNLY, GSTP1, GZMB, GZMH, GZMM, HCST, HOPX, IFITM1, IFITM2, IL32, ITGB2, KLRC3, KLRD1, KLRF1, KLRG1, LITAF, LSP1, MBP, MYL12A, NCR3, NHERF1, NKG7, PFN1, PLEK, PPIA, PPP1CA, PPP1R18, PRF1, PRSS23, PSMB10, PTGDR, PTPRCAP, RAC2, RNASEK, S1PR5, SASH3, SH3BGRL3, SPN, SYNE1, TBX21, TTC38, TYROBP, ZAP70, ZEB2

Column: 12943_2025_2548_MOESM1_ESM.xlsx-Table_S3-T14_HLA-DR
Genes (72): ADGRG1, AHNAK, AOAH, ARL4C, BIN2, CCL5, CD247, CD300A, CD52, CD7, CD74, CLIC1, CMC1, CRIP1, CST7, CTSW, CXXC5, CYBA, EFHD2, FCER1G, FCGR3A, FGFBP2, FGR, FLNA, GABARAP, GNLY, GSTP1, GZMB, HCST, HLA-DPA1, HLA-DQA1, HLA-DRA, HLA-DRB1, HLA-DRB5, HOPX, IFITM1, IFITM2, IFITM3, IL2RB, ITGB2, JAK1, KLRC1, KLRC3, KLRD1, KLRF1, LGALS1, LITAF, MATK, MBP, NCR1, NHERF1, NKG7, NME2, PFN1, PLAAT4, PLEK, PRF1, PRSS23, PSMB10, PTPRCAP, SAMD3, SERPINB1, SH2D1B, SUN2, TBX21, TGFB1, TGFBR3, TLN1, TPST2, TYROBP, XCL1, XCL2

Column: 12943_2025_2548_MOESM1_ESM.xlsx-Table_S5-BTG2
Genes (8): CD3G, CTLA4, CXCL13, GZMB, INSIG1, MKI67, TAP1, TNFRSF9

Column: 12943_2025_2548_MOESM1_ESM.xlsx-Table_S5-KLF2
Genes (8): CD3D, ENTPD1, GZMH, HASPIN, PDCD1, TAP2, TNFRSF18, TYMS

Column: 12943_2025_2548_MOESM1_ESM.xlsx-Table_S5-FOXP1
Genes (8): CD3E, DDX3X, ENTPD1, GZMK, HNF1A, PRF1, TAPBP, TTK

Column: 12943_2025_2548_MOESM1_ESM.xlsx-Table_S5-RUNX1
Genes (8): CD247, CKS1B, DHCR24, GZMA, GZMH, HLA-DRA, IKZF4, SLAMF6

Column: 12943_2025_2548_MOESM1_ESM.xlsx-Table_S5-MYC
Genes (8): BRIP1, CD8A, GZMB, HLA-DRB1, KLRG1, LRRC32, PPP1R16B, TIA1

Column: 12943_2025_2548_MOESM1_ESM.xlsx-Table_S5-Unnamed_6
Genes (8): B3GAT1, CD8B, GINS2, GZMA, HLA-DMA, IKZF2, KLF6, PRF1

Column: 12943_2025_2548_MOESM1_ESM.xlsx-Table_S5-Unnamed_7
Genes (8): BATF, BTG2, CKS2, HLA-DPA1, LAMP1, STAT5A, TNF, TP53

Column: 12943_2025_2548_MOESM1_ESM.xlsx-Table_S5-Unnamed_8
Genes (8): ANLN, CXCR6, FOXP3, GNLY, HLA-DPB1, ICOS, LYST, MAPK14

Column: 12943_2025_2548_MOESM1_ESM.xlsx-Table_S5-Unnamed_9
Genes (7): BATF, CD4, FASLG, FOSB, HLA-DMB, MAPK8, TNFSF14

Column: 12943_2025_2548_MOESM1_ESM.xlsx-Table_S5-Unnamed_10
Genes (7): CD8A, HLA-DQB1, JUN, MAPK1, SATB1, SLAMF7, TIGIT

Column: 12943_2025_2548_MOESM1_ESM.xlsx-Table_S5-Unnamed_11
Genes (7): CD8B, CDKN2A, EOMES, HLA-DQA1, HSPA5, LAG3, ZAP70

Column: 12943_2025_2548_MOESM1_ESM.xlsx-Table_S5-Unnamed_12
Genes (6): CD3G, CD69, CIITA, HAVCR2, ID3, NEDD4

Column: 12943_2025_2548_MOESM1_ESM.xlsx-Table_S5-Unnamed_13
Genes (6): CD3D, CD74, PDCD1, PLK3, TCF7, TNF
